Paper: PMC6231326
Gene lists read by software from the paper's tables and supplementary files (Rummagene). Names were converted to human gene symbols, whatever the organism studied; row order is not kept.

Column: mmc3.xlsx-TOTAL-Unnamed_1; mmc3.xlsx-TOTAL-Unnamed_9
Caption: See also Figures S4 and S5, **Table S2**  Table S2. YAP Interactors Identified in WT and Cav1KO MEFs Untreated or Treated with CytD, Related to Figure 4
Genes (966): A2M ABCA13 ABCF1 ABCF2 ACACA ACO2 ACTB ACTC1 ACTG1 ACTL6A ACTN1 ACTN4 ACTR2 ACTR3 ACTR3B ADAM22 ADGRF4 AEBP1 AFG2A AFM AHCTF1 AHNAK AIMP1 ALB ALDH6A1 ALDOA ALYREF AMOT AMOTL2 ANKRD17 ANP32B ANTXR1 ANXA1 ANXA2 ANXA3 ANXA4 ANXA5 API5 APOA1 APRT ARF4 ARGLU1 ARHGEF2 ARHGEF40 ARL6IP4 ARMC5 ARPC1B ARPC2 ARPC3 ARPC4 ARPC5 ATAD3A ATP1A2 ATP2A2 ATP2A3 ATP4A ATP5F1A ATP5F1B ATP5F1D ATP5MF ATP5PB ATP5PO ATP6V1G1 ATXN2L BANF1 BAZ1A BAZ1B BCAS3 BEND4 BGN BHLHE40 BMS1 BOP1 BRIX1 BTF3 BUB3 BYSL BZW1 C1QBP C1QC C3 CALD1 CALM1 CALR CAND1 CAP1 CAPG CAPN13 CAPN5 CAPRIN1 CAPZA2 CAPZB CAVIN1 CBX3 CBX4 CBX5 CCT2 CCT3 CCT4 CCT5 CCT6A CCT8 CD14 CD44 CDC5L CDCA7L CDCA8 CDV3 CEBPB CEBPD CELSR1 CENPE CENPF CEP170 CEP55 CFL1 CFL2 CHD9 CHMP4B CKAP4 CLIC1 CLTA CLTC CNBP COL1A1 COL1A2 COL3A1 COL5A2 COL6A1 COL6A3 CORO1C COXFA4 CRISP3 CRLF1 CS CSTB CTNNB1 CTNND1 CTTN CXCL12 DARS1 DBN1 DDB1 DDX1 DDX10 DDX17 DDX18 DDX19A DDX21 DDX23 DDX24 DDX27 DDX3X DDX41 DDX46 DDX47 DDX49 DDX5 DDX54 DDX6 DEK DES DHX15 DHX29 DHX30 DHX36 DHX38 DHX57 DHX9 DIMT1 DISP2 DKC1 DMTF1 DNA2 DNAH17 DNAJA1 DNAJA2 DNAJB11 DNAJC13 DNAJC24 DNAJC5G DNAJC9 DNMT1 DNTTIP2 DOCK7 DPY30 DRG1 DSG4 DSP DSTYK DUSP14 DYNC1H1 DYNC1LI2 DYNLRB1 EBNA1BP2 EEF1A1 EEF1A2 EEF1B2 EEF1D EEF1G EEF2 EFR3A EFTUD2 EIF1AX EIF2S1 EIF2S2 EIF3A EIF3B EIF3C EIF3D EIF3E EIF3F EIF3G EIF3H EIF3I EIF3K EIF4A1 EIF4A2 EIF4A3 EIF4G2 EIF5 EIF5A EIF5A2 EIF5B EIF6 ELAVL1 ELP1 EMILIN1 EML5 ENO1 ENO2 ENO3 EPN2 EPPK1 EPRS1 ERCC4 ESD ESYT3 ETF1 ETV5 EWSR1 EXOC4 EXOSC2 EXOSC7 EXOSC8 EZR F2 F5 FABP5 FAM120A FARP1 FASN FASTKD2 FAU FBL FBLL1 FBXL6 FGA FGG FHL1 FLG2 FLNA FLNB FLNC FMR1 FN1 FOXG1 FSCN1 FUS FXR1 FXR2 G3BP1 G3BP2 GABRG3 GALNT1 GAPDH GFAP GGA1 GLUD1 GNA13 GNAI2 GNB1 GNB2 GNL3 GNPAT GOLGB1 GOT2 GPC4 GPR179 GPRASP1 GRID2IP GRN GSN GSTK1 GTF2I GTPBP3 GTPBP4 H1-0 H1-10 H1-2 H1-4 H1-5 H2AC20 H2AJ H2AX H2AZ2 H3-3A H3C10 HADHA HDGF HDLBP HEATR1 HIC2 HINT1 HMGB2 HMGN1 HMMR HNRNPA0 HNRNPA1 HNRNPA2B1 HNRNPA3 HNRNPAB HNRNPC HNRNPD HNRNPDL HNRNPF HNRNPH2 HNRNPK HNRNPL HNRNPM HNRNPR HNRNPU HP1BP3 HPCAL1 HRG HRH1 HSD17B10 HSP90AA1 HSP90AB1 HSP90B1 HSPA1A HSPA1L HSPA2 HSPA4 HSPA5 HSPA8 HSPA9 HSPD1 HSPG2 HYOU1 IARS1 IDH3A IGF2BP1 IGF2BP2 IGF2BP3 IGSF10 IL1RAPL1 ILF2 IMMT IMPDH1 IMPDH2 INF2 IPO4 IPO7 ISOC1 ITIH2 ITIH3 ITIH4 ITM2B JUP KARS1 KCNA10 KCNB2 KCNMA1 KCTD10 KHSRP KIF20A KIF23 KIFC1 KLF15 KLF2 KLHL22 KMT2C KPNA2 KPNA4 KPNA6 KPNB1 KRT1 KRT10 KRT13 KRT14 KRT16 KRT27 KRT31 KRT32 KRT33A KRT33B KRT73 KRT75 KRT76 KRT77 KRT78 KRT79 KRT8 KRT81 KRT82 KRT83 KRT85 KTN1 LAMA2 LAMC3 LAMP2 LARP1 LARP4 LARP4B LARP7 LARS1 LAS1L LBR LDHA LDHB LGALS1 LIG3 LIMA1 LIX1L LMNA LMNB1 LOX LRFN4 LRPPRC LRRC59 LSM12 LTBP2 LUC7L LUC7L2 LUC7L3 LYAR MACROH2A2 MAGOHB MAK16 MAP1B MAP3K1 MARCKS MATR3 MCM2 MCM3 MCM6 MCM7 MDC1 MDH1 MDH2 ME2 MED14 MFGE8 MGAT3 MICAL2 MIF MKI67 MME MPHOSPH10 MRPL12 MRPL45 MRPS5 MRTO4 MSN MTAP MTCL1 MTDH MTHFD1 MTPN MYBBP1A MYH10 MYH14 MYH7 MYH9 MYL12B MYL2 MYL6 MYL6B MYO1A MYO1B MYO1C MYO1D MYO1E MYO5A MYO5B MYO5C MYOF NACA NAP1L1 NAT10 NCAPD3 NCAPH NCBP1 NCOA3 NDE1 NES NHS NIBAN2 NIFK NIP7 NKAP NME2 NMT1 NOC2L NOC4L NOL11 NOL6 NOLC1 NONO NOP2 NOP56 NOP58 NOP9 NPM1 NPM3 NSF NUCLEOLIN NUDT13 NUDT21 NUFIP2 NUMA1 NUP107 NUP153 NUP155 NUP160 NUP205 NUP43 NUP85 NUP98 NVL OLIG3 P4HA1 P4HA2 P4HB PA2G4 PABPC1 PABPC4 PABPC5 PAICS PAK1IP1 PARK7 PARP1 PBRM1 PCBP1 PCBP2 PCM1 PCMT1 PCNA PCOLCE PDAP1 PDCD11 PDCD6IP PDHB PDIA3 PDIA6 PDLIM5 PEBP1 PES1 PFKL PFKP PFN1 PGAM1 PGAM2 PGD PGK1 PHB1 PHB2 PHF3 PHF5A PHGDH PHLPP2 PKM PKP4 PLB1 PLCG2 PLEC PLEKHH3 PLPP3 PLS3 PNKP PNN POLDIP3 POLR2A POLR2B POLR3GL POP1 POSTN PPFIBP1 PPIA PPIB PPIG PPP1CC PPP1R9B PRC1 PRDM6 PRDX1 PRDX2 PRDX4 PRKAR1A PRMT5 PRP4K PRPF19 PRPF38A PRPF8 PRPH PRRC2B PRRC2C PRRX1 PRRX2 PRSS3 PRXL2A PSAT1 PSIP1 PSMA6 PSMA8 PSMB2 PSMB6 PSMC2 PSMD11 PSMD14 PSMD2 PSMD3 PSME3 PTBP1 PTGES3 PTGS2 PTMA PUF60 PUM3 PURB PWP2 PXDN PYCR1 PYM1 QRICH2 RAB10 RAB11A RAB15 RAB18 RAB2A RAB33B RAB35 RAB3GAP2 RACGAP1 RACK1 RAD21 RAI14 RALGAPA1 RALY RAN RANBP1 RANBP2 RANGAP1 RAP1B RAP1GAP2 RARS1 RBBP4 RBBP7 RBM10 RBM14 RBM15 RBM19 RBM25 RBM28 RBM3 RBM39 RBMS1 RBMS2 RBMX RBMXL1 RCC1 RCC2 RCL1 RDX RFC1 RFC2 RFC3 RFC4 RNPS1 RPA1 RPA2 RPF2 RPL10 RPL10A RPL10L RPL11 RPL12 RPL13 RPL13A RPL14 RPL15 RPL17 RPL18 RPL18A RPL19 RPL21 RPL22 RPL23A RPL24 RPL26 RPL27A RPL28 RPL29 RPL3 RPL30 RPL31 RPL32 RPL35 RPL35A RPL36 RPL38 RPL39 RPL3L RPL4 RPL5 RPL6 RPL7 RPL7A RPL7L1 RPL8 RPL9 RPLP0 RPLP1 RPLP2 RPN1 RPN2 RPRD2 RPS10 RPS11 RPS12 RPS13 RPS14 RPS15 RPS16 RPS17 RPS18 RPS19 RPS2 RPS20 RPS21 RPS24 RPS25 RPS26 RPS27A RPS27L RPS28 RPS3 RPS4X RPS5 RPS6KA2 RPS7 RPS8 RPS9 RPSA RRBP1 RRP1 RRP12 RRP1B RRP7A RRP9 RRS1 RSL1D1 RTCB RTN4 RUNX1 RUVBL1 RUVBL2 S100A11 S100A6 SAFB SART1 SCNM1 SEC22B SEC31A SELENBP1 SENP3 SEPTIN7 SEPTIN9 SERBP1 SERPINA9 SERPINB8 SERPINH1 SET SF3A1 SF3A3 SF3B1 SF3B3 SF3B4 SFPQ SFXN1 SGPL1 SKIC8 SLC22A3 SLC25A24 SLC25A4 SLC25A5 SLC3A2 SLC45A2 SLIT2 SLMAP SMARCA5 SMARCC1 SMARCE1 SMC1A SMC3 SMCHD1 SMPDL3B SND1 SNRNP200 SNRPA1 SNRPB SNRPD1 SNRPD2 SNRPD3 SNRPE SNRPN SOD2 SP100 SPAM1 SPATS2 SPINK5 SPTAN1 SPTBN1 SQOR SQSTM1 SREK1 SRGAP3 SRP68 SRPK1 SRRM1 SRRM2 SRSF1 SRSF10 SRSF11 SRSF2 SRSF3 SRSF5 SRSF6 SRSF7 SSB SSBP1 SSR3 SSRP1 ST13 STAU1 STIP1 STMN4 STRAP SUB1 SUCLG2 SUN2 SYNCRIP SYNPO TADA2B TAF15 TAGLN2 TAP1 TARDBP TARS1 TAX1BP1 TBL3 TBX5 TCOF1 TCP1 TDP1 TECR TENM3 TEX15 TGM2 THBS1 THBS2 THOC2 THRAP3 TIMELESS TKT TLN1 TMEM25 TMEM263 TMPO TNC TOP1 TOP2A TOP2B TPI1 TPM1 TPM2 TPM3 TPM4 TPPP TPR TPT1 TRA2A TRA2B TRAP1 TRIM28 TRIO TRRAP TSLIG3A TUBA1A TUBA1B TUBA8 TUBB TUBB2A TUBB4A TUBB4B TUBB6 TXLNA U2AF1 U2AF1L4 U2AF2 UACA UBA1 UBA52 UBAP2 UBAP2L UBB UBC UBE2N UBTF UHRF1 UPF1 URB1 USP10 USP14 USP35 USP39 USP40 UTP14A UTP18 UTP20 UTP3 VAMP5 VARS1 VCL VCP VDAC1 VDAC2 VDAC3 VIM VRK1 WDR12 WDR3 WDR36 WDR43 WDR46 WDR75 WWTR1 XIRP2 XRCC1 XRCC5 XRCC6 YAP1 YBX1 YBX3 YLPM1 YME1L1 YWHAB YWHAE YWHAG YWHAH YWHAQ YWHAZ ZC3H15 ZC3HAV1 ZYX
